Paper: PMC13785610
Gene lists read by software from the paper's tables and supplementary files (Rummagene). Names were converted to human gene symbols, whatever the organism studied; row order is not kept.

Column: v1.xml-Table_2-Genes
Genes (16): MUC5AC, GLUL, DSTN, S100A8, PDIA3, OLFM4, CAST, KRT5, KRT6A, KRT19, H4C1, MDH2, HSP90B1, LCN2, RARRES1, CALR

Column: 41531_2026_1504_MOESM2_ESM.xlsx-Hoja1-Unnamed_3; 41531_2026_1504_MOESM3_ESM.xlsx-Hoja1-Unnamed_4; 41531_2026_1504_MOESM4_ESM.xlsx-Hoja1-Unnamed_4; 41531_2026_1504_MOESM5_ESM.xlsx-Hoja1-Unnamed_4
Genes (928): BLVRB, ATP6V1A, FAM184B, TPI1, ITIH2, RAB7A, ATP6AP2, SLC34A2, GALNT6, ERP44, LYZ, YWHAE, HSPG2, TM9SF3, FAM20A, SYPL1, TCP1, APOA2, HSPA13, ITIH4, VPS16, GOLM1, IDH1, CABLES1, CAP1, GNPTG, FOLR1, MUC5AC, MDH1, VPS26A, MUC16, ARF4, NME3, RPS2, DSTN, PGK1, SLC25A5, PGRMC1, S100A9, HEXB, ACE, CCT3, HEBP2, ESD, GSS, MUC7, MAN2A1, RPS14, PPA1, PSMA3, NEU1, PFKL, SERPINB5, ANPEP, PTPA, LRRC26, CLTC, A2M, TPT1, MDK, HADHB, B3GNT7, KLK6, ALB, PABPC1, CD81, AGRN, TPP1, AGL, VMO1, COCH, EGF, TFF1, OAF, PRDX2, ARPC1A, ANXA3, RCN1, ALDH3A2, RACK1, PIP, CHAD, LGALS3, IL19, NIBAN2, CPD, FAM3B, RPL4, CEACAM1, GNB1, VWA1, MPO, SLPI, CD59, COPA, ABHD14B, GOT1, PLG, ANXA2, PDIA6, BDH2, DSG1, CTSF, ACADVL, USO1, HNRNPD, PON3, SDCBP2, TWF1, RAB1A, KRT4, FLG, APRT, HNRNPA1, GM2A, MINPP1, PODXL, TUBB4B, F2, SPTAN1, KRT80, PARK7, SERPINB2, SERPINB10, CTPS1, MYL6, GMPPB, MIA3, ACTBL2, LSR, CSE1L, GNB2, FN1, AHNAK2, SPRR1B, PDLIM1, CAPNS2, SERPINI1, SUB1, SFN, GPX3, LRBA, BLVRA, CRNN, STEAP4, SERPINB12, TCN1, ANXA4, ARPC3, AZGP1, SYNE1, XYLT1, TMT1A, KLK7, VCL, PYCARD, MT-CO2, GC, HP, EFEMP1, PRCP, HNRNPUL2, SCGB1D1, CLU, GBA1, TCN2, NDUFS1, APOE, DPP4, C4BPA, RNASE4, CHST14, MYH14, KRT5, PRR27, JUP, GPRC5C, PDCD6IP, HSPB1, CHI3L1, CTSA, EP400, GAA, ERP29, AFM, CAPS, RPS15A, EHD4, LSAMP, RAC2, CORO1B, PEBP4, ERAP1, EPRS1, PHB1, SLC15A2, PSMA6, DAG1, DBI, LCP1, LRG1, TAGLN2, TGM2, CKMT1A, GSTP1, THBS1, GNG12, HMGB2, ANO1, TKT, RHOA, JCHAIN, FDCSP, ARF6, PSMB1, ARHGDIA, TPM3, TLR2, ATRN, ZG16B, SQOR, RPL30, CS, BNC2, SCGB2A1, GGH, KRT74, APOB, CD9, BLMH, PREP, TLN1, VAT1, HADHA, PKM, NSF, ORM2, HSD17B4, KRT13, FABP5, SSH3, GFPT1, CANT1, KRT8, UBA1, UGP2, GGT6, CLIC1, S100A11, GPI, AHNAK, AKR1A1, AMY1A, ARPC2, AP1B1, EEF2, DDX39B, EIF6, BKGD, ATIC, ANXA7, ANXA5, SLC13A2, LCN1, CALR, WDR1, KRT14, NIBAN1, PI3, UBE2V1, ALDH7A1, ADH1C, PPT1, AARS1, SELENBP1, CP, TUBA4A, NAGK, PSMB6, GYG1, PRKCD, EEF1G, PDGFC, HSPA4, PLBD1, PCBD1, NQO1, ARSA, APOBEC3A, PSMD11, EZR, DKK4, GSDMA, SOD2, OS9, SPARCL1, TGM3, HSP90B1, HNRNPA2B1, GSTO1, ATP5F1A, LGALS7, PGLS, HYOU1, SERPINF2, PLIN3, DMBT1, PCBP1, ACTN4, HBB, XPNPEP1, B4GAT1, GALNT4, LACRT, NIT2, STAU1, ORM1, CMPK1, PPP3CA, EHD3, VSIG10L, PYGB, VPS4B, TF, SEC31A, SERPINB1, SDC1, TRAP1, S100A4, YWHAZ, ENO1, APOA4, TSN, SDC4, TMOD3, ARHGDIB, CDA, TNFSF13, HNRNPK, IRF2BP2, S100A14, ITGB5, A1BG, DSC2, CPNE3, SERPINC1, LIPH, LMAN1, SLIT3, PKP1, SCIN, PEX1, ALAD, C1S, ALPL, CDC42, IVL, MAT2A, TARS1, G6PD, CST3, PCYOX1, SPINT1, GSTM2, LGMN, CCT6A, CD63, GSTK1, CEACAM7, MUCL1, ST13, RNH1, DPP3, C9, CRISP3, NPC2, OLFM4, NAGLU, KRT85, CLDN3, RTN4RL1, PSME2, PON1, ACTR1B, PGD, PGAM1, LDHA, TXN, CAST, SCARB2, SLC6A14, TSPAN1, LFNG, CDC37, STIP1, KNG1, SH3BGRL3, COL18A1, EIF3B, AZU1, PPIA, IQGAP1, GDI1, FZD7, ADGRG6, SORT1, ATP1A1, RPS4X, NAMPT, NUCB1, PHB2, COMT, PAICS, TMBIM1, S100P, KRT1, CTSB, LGALS3BP, KRT77, FBLN5, RPS8, MAL2, VDAC2, ENOPH1, CRISPLD1, USP5, DBNL, SMPD1, SMR3A, GAS6, GFUS, EML2, NAPRT, FLNA, ITGAD, PTTG1IP, KRT6B, PPIB, ADH7, PEA15, SHB, PRSS8, SARS1, DNASE2, HAL, KRT15, LCN2, FBP2, CTSD, UBA7, TUBB, MFGE8, URB1, NANS, RPS3, CKAP4, ALDH3A1, GPRC5B, PRKCSH, IGFBP3, GNAI2, KRT17, C1GALT1C1, RPL22, RAN, APMAP, ADH5, MMP10, DDX17, PLEC, ALDH1A1, EEF1D, ADSS2, SERPING1, GLA, VPS35, IGLL1, CD14, WARS1, SFRP1, KLK14, DNAJB1, TIMP1, GNS, EIF4A1, BICRA, GMDS, IGFBP7, OTUB1, CTSH, SDF4, SPINK5, HSP90AA1, ANXA11, RPLP1, TOLLIP, RAP1B, EPB42, NUCB2, PSMA1, RARRES1, CXCL17, YWHAH, PRR4, ANG, CFH, CLN5, GLO1, KRT10, CEACAM5, CNDP2, GPX1, SERPINB6, PSMC1, LYPD3, SCEL, LASP1, CANX, RPS10, TGFBI, PDIA4, MMP7, GALM, ACTG1, PSMD5, LDHB, GMPPA, CTBS, TXNDC17, ATP5F1B, ARL3, MUC4, OPRPN, ARCN1, EFHD2, GLOD4, VIM, KRT18, EHD1, LYPD2, RDX, CALML5, PSAP, PRDX1, ARHGAP1, CTSS, ABI1, ITGB2, ERO1A, ATP6V1B2, HNRNPA3, FOLH1, HARS1, PYGL, YWHAB, GAPDH, MCFD2, PCBP2, DNAJC3, RAB14, MVP, AKR1B1, KPNA6, RPL23A, QSOX1, GLG1, A2ML1, HYDIN, IMPA1, DYNC1H1, FGA, SRI, SLC25A3, GET3, CTSL, ALDH1L1, NHERF1, CAND1, STXBP2, HS3ST3B1, EPS8L1, PROM1, SAXO6, GRN, HTRA1, DNER, KPNB1, CST2, ARPC4, CKB, KRT16, SERPINA3, PNP, SERPINB4, PSMA5, COL6A1, NPNT, GSR, HLA-C, RPLP2, FBP1, PPM1L, CD44, GALNT1, SAA1, PSMC3, NDRG2, MATCAP1, PPL, ECT2L, MELTF, PSAPL1, PEBP1, GALNT5, S100A7, MANBA, IDUA, RAB2A, FGG, SEPTIN7, HSP90AB1, CST5, SERPINB3, ACP1, CRABP2, PRELP, CAPG, APOA1, GNAS, SSR4, CST4, PRSS22, AK3, RPSA, CYFIP1, KRT2, SORD, DECR1, STK24, IL1RAP, F5, PLA2G2A, MTPN, FUCA1, KRT19, LXN, KRT12, PLOD1, COPB2, CTSC, GNE, PRTN3, STAT1, YWHAG, MUC1, KYNU, HSPA5, PIGR, CFI, RAC1, AQP5, PDCD6, MYH9, NSFL1C, MGAT1, CST6, ECM1, SPRR2A, SEPTIN9, RPS18, PDIA3, MSN, KRT3, AHCY, EIF5A, PGLYRP2, FLNB, MSLN, HLA-B, SPTBN2, KPRP, FUBP1, NUDT5, ANGPTL1, LMAN2, GANAB, FUCA2, NAGA, GDI2, CHMP4B, PSCA, CBR3, AGR2, PRDX5, RBP4, NCCRP1, CTSG, PAFAH1B1, CDH1, CCT8, CLEC3B, MTHFD1, PPP1CB, PPA2, ALDH9A1, PSMB2, KLK5, SLC38A10, B3GNT3, MNDA, DCD, ANXA1, C4B, KRT7, BTD, SCGB1D2, LTA4H, ADAMTS7, TMEM132A, SET, CHID1, VWA5A, GTPBP2, ASAH1, CRYM, PPP1CA, HPX, EPPK1, TINAGL1, ABI3, IDE, ATP6AP1, PITPNB, CCDC6, RPN1, PSME1, PRDX4, FDPS, OLA1, IL18, ACTR3, ACTN1, RPS6, ENO3, ARG1, CHI3L2, EDA, C1R, GLB1, ACTR2, SERPINA12, FNDC1, WFDC2, FASN, BPI, CCT7, NT5E, CSTB, SUMF2, CAPN1, ST6GAL1, APEH, ST3GAL1, P4HB, GOT2, RNASET2, MAN1A1, NME2, TGM1, B2M, CCT6B, NAPA, DPP7, C2, ACSL1, PLS1, FGB, ALDOA, PDXK, ICAM1, RPS6KA3, RNPEP, SMR3B, CAPN2, CST1, GSN, HLA-DRB3, HNRNPM, TYMP, CFL1, RAB27A, CPQ, DCXR, PPIC, AK1, SOD1, APOH, H4C1, CCDC15, CFD, IL1RN, YWHAQ, CAT, TTR, LMNA, CIB1, AHSG, MMP9, PSMA4, EVPL, PTPRF, RAB5C, GNAI3, HEXA, CFB, UCHL3, TUBA1C, CLIC4, SERPINF1, VCP, GCNT3, CBR1, IMPDH2, GGCT, NPEPPS, PRDX6, AGT, SPRR3, PSMC6, DDAH2, CD55, KRT78, PSMA7, SDCBP, PLS3, CCT5, PSMB9, F11R, ACO2, CAB39, MGST2, FURIN, CAPNS1, POF1B, CALML3, GNPDA1, GRHPR, PAM, MDH2, SEPTIN2, KRT9, SPCS3, APOD, PGM2, AMBP, UBE2N, GCA, SERPINA4, LAP3, H6PD, ALDH1A3, LPO, ACP3, PADI2, VTN, IGF2R, SERPINA1, RABGGTA, GLUL, KRT79, SCPEP1, YIPF3, TACSTD2, FKBP1A, PLTP, VDAC1, STOM, PPP2CA, CAPZA1, S100A8, ASS1, CALU, PTPRS, ATP6V1H, PPP2R2A, RPL27A, GALNT7, TIMP2, PSMB3, ANXA8L1, CTSZ, CAPZB, KRT6A, DSC1, TSG101, LYPLA1, LAMP2, HRG, EEF1B2, DSP, TXNDC5, PHGDH, KLK10, PFN1, HSPA8, C3, RPL7, CASP14, PPP2R1A, TALDO1, TXNL1, PGM1, CORO1A, CSTA, CUTA, CYRIB, MAN2B1, FAM3D, FLG2, LTF, DNM2, FCGBP, DDT, CTSV, KLK13, FUT6, FMOD, FBLN2
